Paper: PMC4615688
Gene lists read by software from the paper's tables and supplementary files (Rummagene). Names were converted to human gene symbols, whatever the organism studied; row order is not kept.

Column: v1.xml-Table_1-Gene_symbol
Genes (62): NME2 RRBP1 ENO2 GCG DLD RPL5 PCSK1 VAMP2 SOD2 HSPA9 AKR1A1 EIF3C MOGS TPT1 HSPA5 ATP6V1A PCSK2 ATP5MF UQCRFS1 SST IDH2 TMX1 DARS1 SEPTIN5 UQCRQ NDUFB3 GPD2 ALDOA KHSRP PC ANXA4 PGM2 IDH1 HSP90B1 ERP29 COPA MIA3 PFKL LMAN1 EIF3E SDHB NPM1 SEPTIN7 PYY RPS19 TXNDC5 RTN4 PDIA6 ARCN1 PRDX6 ATP5ME PRDX3 COX5A STXBP1 UCN3 HSPD1 SEC23A LDHA PCK2 ALDH3A2 MAOB COX7A2
